Paper: PMC8419040
Source: Rummagene, which extracts columns of genes from supplementary tables. Genes are given as human symbols even where the study used another organism, and not in the table's order.

Column: thnov11p9022.nxml--Target
Caption: tissue are provided. Representative immunochemistry staining patterns of these proteins are shown in Figure **2**  Selected transmembrane proteins described for the diagnosis or treatment of PDACASPHEGFRHER2PDGFRβGPRC5AClaudin 4Integrin αvβ6MesothelinMUC4MUC13MUC16
Genes (7): ERBB2 MUC13 MUC4 MUC16 ASPH GPRC5A EGFR
